Paper: PMC9336786
Source: Rummagene, which extracts columns of genes from supplementary tables. Genes are given as human symbols even where the study used another organism, and not in the table's order.

Column: mbrc-11-85.nxml--Unnamed_1
Caption: E2F transcription factor 1, Nuclear factor of activated T-cells 1 and Interleukin enhancer-binding factor (**Table 6**)  Transcription factors associated with hub genesSNAI1NR5A1AHRE2F11ILF2
Genes (5): AHR, SNAI1, ILF2, E2F1, NR5A1

Column: mbrc-11-85.nxml--Unnamed_2
Caption: E2F transcription factor 1, Nuclear factor of activated T-cells 1 and Interleukin enhancer-binding factor (**Table 6**)  Transcription factors associated with hub genesSNAI1NR5A1AHRE2F11ILF2
Genes (20): CCR4, TRIM63, PTPN1, SRC, CCND1, SMURF2, HSP90AA1, ANKRD23, PPARG, DAXX, PML, DES, AHR, BTRC, HIF1A, ANKRD44, MYPN, HSPA8, ABCA1, TP73
